Paper: PMC8995879
Gene lists read by software from the paper's tables and supplementary files (Rummagene). Names were converted to human gene symbols, whatever the organism studied; row order is not kept.

Column: Table_1.xlsx-exome_variants_MAF_0_01-Gencode_34_hugoSymbol
Caption: Germline variants detected by exome sequencing (mean allele frequency (MAF) <0.01). All data is available at GeneBank under Submission # 2537264  Click here for additional data file
Genes (1237): RNGTT, CRYAA, GOLGA8J, ZNF428, BLOC1S5, EDEM3, DMRT1, HR, CFAP73, ANKRD18B, ZNF69, MRC2, PRDX3, SFXN3, SLC1A1, USPL1, MZT2B, PDILT, PEX6, FBXL7, TRDMT1, NF2, ASB13, TMCO1, TANGO2, ITGB6, OR2V1, NLRP7, CYBC1, SLC39A5, SCMH1, ARHGEF4, ELMOD2, SLC22A9, HSD17B14, CUEDC1, CCDC198, DEK, NCOA6, PCDHA2, TSGA10, LAMA2, PMS2, NUP205, XXYLT1, IPO5, IQUB, TRPV3, DRC11L, EFHD2, TFAP2D, MTOR, TMPRSS11F, KDM5A, NOL7, TFPT, ELF2, PRR27, USP9Y, PCMTD1, KIAA0040, DHX38, STAG1, MAMDC4, PTDSS2, SIN3B, TRIP12, ZMAT2, STXBP1, CD19, HIP1, NAT16, HP, SLC35G5, KCNN3, ST3GAL6, CBFB, GPSM1, FBF1, MTAP, HECW1, USP34, EXO1, C4BPB, TDP2, MYPN, CORO2B, UBR7, SP8, CHD3, VCX3B, RORA, CNTLN, EVI5, ZNF646, DCTN6, MDN1, PAX5, AHNAK2, SCARA3, GLDC, SCN5A, ADAMTSL5, PIK3R6, CCDC70, MT-ND1, INO80B, ARHGAP23, NWD1, AFP, RINL, COL5A1, AIRE, KIAA1958, NUP155, UPK3B, CDK10, TMEM44, GNAZ, SAMD14, ZNF347, RRP12, ZFP64, HRG, HGD, KLC4, ELMOD3, LAMB1, ABCA3, ADCY10, FAM135B, NKX2-1, PRIM2, CLASP2, CXCL12, INCA1, RESF1, LRP6, RSPH14, LRRC71, UBAP2, KLF18, CDK11B, ERICH1, FAM20C, MACF1, CDC27, CYP2A7, AUTS2, RASEF, ANKS6, ACBD3, RBM6, CRB2, RPL19, ARPC4-TTLL3, MSR1, RNF10, CACNG5, GLI3, TDG, RYBP, OTOGL, PPIL2, NMBR, BCL7A, MAK16, CCL17, FAM149A, TAS2R45, PRB1, ANKRD52, SMARCAD1, COL6A3, IL34, PPWD1, ME1, KMT2C, LEFTY2, NIPAL1, HS3ST5, GSDME, ARHGAP15, MT-CO1, ZNF423, ZBTB38, TP53, FAXC, DMKN, MED22, LILRB5, KCNJ12, CPVL, FAM216B, ABCG1, SLC35F2, RAD54B, APOL3, PLA2G4C, SON, MRPS14, NPIPB11, C4orf50, TMEM50B, FOSL2, IL21R, MBLAC1, AGRN, INTS11, RPN2, TRIO, HNRNPU, STXBP5, LRRC73, TNRC18, TEX47, HDDC3, SMARCA4, GAB4, MIDN, POLRMT, SPTY2D1, LIM2, GATD3, CCDC144A, ZNF778, NAA15, NBPF20, TMEM185A, SOAT2, CHD7, ITGAD, TXNL4A, CSNK1G3, CENPE, RFLNA, SH3TC2, TMEM207, SACK1C, TRPM3, LYPD4, GPR20, PAN3, LMAN1, CFAP276, KRTAP5-1, RER1, RP1L1, FAT3, NUDT12, TECR, THSD7B, PIGU, MICAL2, INSR, WNK4, BCAS1, TSPAN12, CPSF1, POM121, NFRKB, AACS, NHERF4, CKAP4, ANAPC13, DCP2, FLG, TTC12, ISCA2, NRP1, ARID1B, DOCK6, RPTOR, AOC2, TRAK1, SLC29A1, DSPP, CACFD1, SYNRG, IDH3B, IGF1R, DHTKD1, KIF2A, MELTF, ENDOV, TANC1, PUM1, LILRB1, SLC35B1, TUBGCP2, GRHPR, NMD3, GDE1, KMT2D, AIPL1, RIMOC1, CHGB, CPSF6, RELN, PTOV1, KCNS3, CDH3, MAT2B, LMF2, LOXL2, SLBP, HK3, WDCP, HRCT1, LMNTD2, GC, GJB2, DDX51, FAM169A, STK32C, NCR2, TSPY1, GLYATL1, CSPP1, AGAP5, FSCN3, ZNF469, PTPN22, OBSL1, PCID2, CRYBG2, ARHGAP21, YY1, PKD1, AFG2B, DNMT1, BEST3, ACTN3, ARL13B, WSB2, PKHD1L1, MYO1G, LRRC37B, SOD2, DAOA, PMF1-BGLAP, ACTBL2, FOXI3, CRYBA4, CDK5RAP2, ELMO3, RAD51C, PER1, KRT71, RUFY1, POU2F2, EPS8L2, DDX42, P4HA2, VIPR1, ELK3, RNF43, ASPG, ZP3, EIF4G2, PLA2G2E, GPRIN2, SH3BP4, PRMT1, VPS33A, KBTBD2, IVD, PCNX2, MAP2K3, C8G, ATXN3, RPS6KA5, BICDL2, OSBPL9, UGGT1, FES, POMK, IGFL1, ATPSCKMT, TENT4B, CTTNBP2, DST, NYAP1, OGDH, HUS1, BLM, TVP23C-CDRT4, GIMAP2, MAGEC1, OR14I1, RALA, VAT1L, NPEPL1, AOC3, GUSB, ITGB7, RAD50, FAHD2B, AFF1, IDH2, ENPP2, SLC24A3, USP7, DDX10, COL14A1, TSC22D1, MAP2K5, FUT1, IGSF10, FKBP4, MT-ATP6, PLXNA1, VPS26A, FRA10AC1, PHLPP1, ZNF138, SLC26A7, GAS1, RYR1, CELF6, EFCC1, GNPDA2, JARID2, SIAE, CORT, AHRR, SNAP47, CCL4, PKDREJ, ASTN2, PLEC, SPTBN2, PPL, DNAJA4, GRAMD2A, SACK1H, OXNAD1, EFCAB12, C2orf81, MAT1A, PCDHB9, PACSIN2, NTAQ1, ALDH3A1, ZBTB35, MYL4, ZNF740, BPIFC, KRT4, NUDT14, CBS, CEP41, PTPRD, ZNF350, KIF3B, FAM181B, RCSD1, NLK, HS6ST1, GOLGA6L6, MIB2, ABCA7, SAXO6, SYT16, GDPGP1, APOD, LCT, EPHA1, LGALS9B, MIER2, IFIT2, NOL4L, ERCC4, NR2E1, GSPT1, ABCC6, ANKRD36C, DAAM2, FOCAD, ALYREF, SPINDOC, RSL1D1, AFMID, DTL, TRA2A, ABCD1, DOLK, NOS3, OR4X2, CEP120, ERN2, CPS1, RNF213, HEG1, DLEC1, SOX13, HECTD4, KCNH8, GMPPB, CROCC2, TRIM16, SUCO, ANKK1, RHPN2, VPS13B, NFATC1, TRIM22, NOL8, A2M, AWAT2, THSD4, FAT2, FOXP1, GANAB, MYT1L, ENTR1, ZNF701, KYAT3, ELP4, ZNF695, OR51L1, CERKL, NADSYN1, CDC73, PPP2R1B, EIF4B, RAD21, HTRA1, AK8, BRSK2, PLA2G2F, FAM177B, CCND1, FUT5, LRRC38, FSD2, CD22, LRIG1, ABHD17A, UBE4A, C4orf54, COG7, NAPB, UPP2, PAX7, ATP2B1, SPAG17, POLD1, RFX4, OSCP1, VCPIP1, GCH1, DENND5B, STK39, CD300LB, SIGLEC5, ENTPD2, TENT4A, ABCB11, CPA1, GABRR2, MPI, NSUN4, ACAD9, TPTE2, RRP9, DDX3Y, INAVA, ZNF611, RRAS, UGGT2, VEGFB, LAMC3, ABCA10, BOD1L1, ERRFI1, RBCK1, MRPS35, BCL11A, UPF3B, GGA3, ADPRHL1, ODF2, POMZP3, SEPTIN9, MPDZ, DCUN1D4, TBC1D1, TBCC, PXN, AKAP9, ARK2N, ALPK2, KRTAP9-4, TCF3, BIRC5, TAS2R30, THOP1, CHEK1, HYDIN, MT-ND4, HSPA4, CPXM2, GSK3B, NINL, MKRN1, PDIA4, ARAP2, ANXA1, FBN3, ZNF132, COP1, SVIP, TRIM42, BST1, KCP, DVL1, PHF20, REL, MROH7, SLC25A25, WDR86, TXNDC5, TEX10, SPTBN5, ERBB2, FKBP1A, RAB11FIP5, GMPS, ZNF780B, PLRG1, KDM4E, GTSE1, MYO10, TAF1C, OR7G3, PIEZO1, RIOK2, NRSN1, OR10H3, HRNR, SVOPL, PCDHB10, DMAC2, BAIAP3, ZNF770, LRP2, PPP1R15A, FCHSD2, ZNF74, PDK2, ABHD12, CADM1, STRN4, PCYT2, HSPA2, KIF13A, POU4F2, ATP1A3, MLLT3, ARSK, ESPN, TCAF2, WDR64, M1AP, NAA20, SBK2, RHBDD3, SPACA4, PRSS57, CCL21, EMILIN2, KAT6A, SKOR2, DDX59, SCAMP3, HCN2, NUDT13, CPT1A, CATSPER3, PCDHB15, BAHD1, SLC7A3, TTN, POTEE, FAM229B, DCTN2, SRM, WBP4, MBD4, FAM186B, ELMO1, C6orf163, ADRA2B, MMP11, NR2C1, OR11H4, MVK, NCOR1, ANO5, ZSCAN32, SEC63, ZSCAN5A, OR8U3, CC2D1A, CLIC6, KPNA4, PCDH11Y, POTEI, MSANTD1, TENM2, NDUFB2, RNF25, UBAC2, TRIM33, RALYL, CTU2, RP2, SH3RF1, RECQL5, PARP2, KRT86, MBTPS1, KLHL12, RIC1, OBSCN, ACAN, AGO3, MNX1, ZNF598, CYP8B1, CXCR1, SNX8, SCN11A, SLC39A13, DNAAF5, SIGLEC14, ATIC, TRABD, CDH23, RWDD2A, UTY, DSG1, C9orf72, MEN1, OXCT1, KDM6A, GOT2, FUZ, PRELID1, KIF16B, FHOD3, USP39, HADHA, FOXK1, RWDD2B, RABEPK, KLK11, PAF1, QSER1, GGCX, OR8U1, UQCR10, DNM2, ADD2, MTRES1, OSMR, ZNF302, SYN3, SMO, PRSS21, SLFN13, NCKIPSD, HNF1A, FASN, CA5A, ASXL1, METTL22, VWC2, PSMD8, MT-ND6, TTC28, BTBD18, LTBP3, KIF5C, RXRA, EP400, SPATA31A1, KPNA1, TLR6, ANKRD36, PDGFB, CCDC88B, ANAPC7, FOXC2, EPN1, SGCB, GORASP1, CHST12, FLG2, LVRN, FLT3, UVSSA, LPP, TTC7B, PITRM1, ABCA4, KRABD3, POTEF, AMDHD1, CD164, ZNF90, KRT74, FRMD4B, ATF7IP, CCDC171, CERS6, PLEKHO1, CCDC183, DUS1L, PVRIG, UNC5CL, EMID1, CNTNAP3, CSRNP1, GABRA5, MDFI, MTMR11, DIDO1, PANK3, UNC13B, MAG, NEFL, MAP3K19, PRPF4, NARS1, PRSS3, ASL, SCUBE1, NRG1, CLK3, TSPEAR, DNAH3, MESD, MMP24OS, IRF2BPL, AARS1, MYL6B, RFLNB, CMC1, POLR3H, FNDC8, HMGCR, TRHDE, SPIN1, ZNF624, STUB1, SIRT6, HBP1, GCGR, QRFPR, SMCR8, FANCM, PRKCE, SLCO4A1, SLC25A37, FADS6, TSPAN11, ACY3, LARP4B, MON1A, FMO2, CHD9, ZNF628, TOP6BL, PPP1R27, FOXO6, MMD, FAT1, CACNB2, CP, BRICD5, CABS1, DMRTA1, WIZ, EIF4G1, CALD1, GJC2, BDP1, IGFBP6, SGPP2, FBXO11, KIR2DL1, ARHGEF10, SLA2, SCAMP2, HECTD1, MAPT, RECK, CNOT6L, PPARG, SSX3, WDFY4, NAPSA, MAPK15, INPP5E, ZNF547, LYST, GSTM5, SGK1, ACVR2A, HPF1, PRMT7, PNRC1, TGFBR1, UMODL1, STYXL1, MADCAM1, GGA1, ZNF534, PSKH1, RHD, MT-CO3, DTNA, EPX, RMI2, MAST1, TCF7L1, TOGARAM1, COL28A1, ARHGEF39, MYH7B, CACTIN, COLGALT2, DCBLD2, TEAD3, HCRTR2, FETUB, UBTD1, NCKAP5L, CDK7, UCP2, PPIH, GID8, FTO, OSR2, SFXN5, MED20, TRAPPC11, KIAA1614, MAP1B, FANCI, PRKCI, CCDC163, CREBBP, ZNF200, ABCC5, BAZ1A, PDZD7, ITGB3, ERN1, OR56B4, ANGPT1, METTL2A, PHACTR1, CCND2, PDZK1, UBL4A, PRSS22, TRPM5, PGAM1, PODXL, ABCA2, ZNF141, EPHA10, BMPER, LTO1, PPIB, TTC39B, MTFP1, INTS4, KDM5D, NCAPG2, SP140, SPTBN1, MUC16, SZT2, TIMM13, CHEK2, HBB, MYH3, DEGS2, INTS1, SPATA24, RHOV, RARS2, POLR3A, TAF1A, NFE2L2, NOX3, INPP5D, CATSPERT, CST2, NBPF3, EPS8L1, DAZAP2, PDE1B, C1RL, VNN2, GRK5, SLC46A2, FCRL5, TCF20, REDIC1, LMBR1L, TARBP2, COA6, ZNF609, CEP85L, PLEKHG5, PCNX3, CSMD3, PHRF1, SLX4, MTSS2, SMARCAL1, MEIS1, UBE3B, CNTN6, CES2, TGM2, SPAG4, PDE4D, PIP5K1C, SLC47A1, TARDBP, GAS2L3, TNRC6A, ETV6, SPDL1, BCR, GSDMC, LRRC61, FUOM, NUP188, RIMS2, USP3, YBX2, CMBL, C3, RETN, SEMA4D, GOLGA6L2, PSMB4, BCL2L11, SCN2A, TRAF7, APOA2, GAD1, HMGN3, PKD1L1, FAM90A1, MMS19, MUC6, TMEM39B, PKNOX1, SPATA4, NPIPB6, LRRN2, SLC29A3, CA14, RUFY2, USP31, TATDN2, DHRS13, SNX29, MT-ND5, LNP1, SPPL2B, CEMIP, DDX1, GSAP, BRD3, RUMY1, RASSF7, TNNT2, AHDC1, PLIN4, TNFAIP8, CIDEC, SLC7A2, PSD3, VGF, TTLL9, INAFM1, OR5B21, ARSD, METTL23, PDE6B, SCML4, SPECC1, ISYNA1, ZBTB17, ATP6V0E2, RGPD2, MUC5B, CKAP5, E2F4, FAN1, RNF126, OLFML2A, FCGR2B, DNAJC6, CUL7, PROM1, DLL4, MAGEL2, MAP4K4, RALGAPA1, MT-CYB, KIAA1549L, AK2, MFSD2A, VEGFA, RTN4, MT-ND3, HOXD3, MRPL12, FBXL6, ANKRD11, SNX22, CNN2, ADAMTS1, CYP4V2, CACNA1G, TET2, UNC45A, IFITM10, GIGYF1, RANBP9, GDF1, EVPL, EPOR, DECR2, HJV, COL5A3, NTRK3, KIF18B, DMXL2, ADM5, TDRD12, CPNE7, MUC4, EIF5, TRIM50, IFNAR1, BMP1, RAPGEF3, SLC38A12, SI, ARHGDIG, VKORC1L1, BDKRB1, PCOLCE, PCDHGA2, TBXAS1, OPA1, RERG, KAZN, EPB41L1, CLIP1, UNC13C, RCOR2, ADAMTS12, ZNF503, EPB41L3, MRPS26, MORF4L1, SLC5A1, MTBP, ADH5, TMEM214, RERE, TPK1, PUS10, TOPAZ1, TLR2, DRD5, KRT16, GPR63, TF, SNPH, CNOT10, SIPA1, NOC4L, TCF4, PTCH1, TRA2B, IFNA10, TRMT9B, NCSTN, HBS1L, TMEM161B, SCYL1, ABL2, FMN2, SLC9B1, LIG4, RGS11, DRC3, DNAH11, MEAF6, MCC, EXOC3, AHCTF1, OLFM1, OR5D13, CDON, SNX19, EXOSC7, GNAI1, ASPSCR1, SENP7, MUC3A, SLC26A2, ACAP2, LRTM3, SEMA6C, LASP1NB, PEG3, MYO3A, CPSF3, WDR17, GRIN2B, MTUS1, ORMDL3, TAOK2
